Paper: PMC6028589
Source: Rummagene, which extracts columns of genes from supplementary tables. Genes are given as human symbols even where the study used another organism, and not in the table's order.

Column: 41598_2018_Article_28399.nxml--Force_mN
Caption: load carrying capability for SPEES-SWNT-Pt IPMC based IPMC membrane was upto 1.03 g at **4**  Experimental force data of SPEES-SWNT-Pt IPMC membrane at different voltages0 VF1F2F3F4F5F6F7F8F9F10Operating voltageMeanStandard deviationRepeatability
Genes (8): F2, F3, F5, F9, F7, F8, F10, ATP5PF
